Gene lists read by software from the paper's tables and supplementary files (Rummagene). Names were converted to human gene symbols, whatever the organism studied; row order is not kept.

Genes (9): IFNAR1, IFNG, IL13, IL15, IL1A, IL2, IL21, IL4, TNF
Column: toxins-12-00796.nxml--Treatment
Caption: or IL13 concentrations between EI-TOL and EI-SUS animals over the course of the trial (**Table 6**)  Anti-inflammatory and pro-inflammatory cytokines and reproductive hormonesLocationWeekAnti-inflammatory 5IL4IL13Pro-inflammatory 5IFNAR1IFNGIL1AIL15IL2IL21TNFReproductive hormones 5ProlactinProgesterone

Paper: PMC7764894
